Paper: PMC9577554
Source: Rummagene, which extracts columns of genes from supplementary tables. Genes are given as human symbols even where the study used another organism, and not in the table's order.

Column: fnagi-14-1019187.nxml--Gene
Caption: discussed the therapeutic potential of PDE inhibitor in mild cognitive impairment (MCI) and AD. **Tables 1**  Human PDE familiesPDE1APDE1BPDE1CPDE3APDE3BPDE4APDE4BPDE4CPDE4DPDE5APDE6APDE6BPDE6CPDE7APDE7BPDE8APDE8BPDE9APDE10APDE11A
Genes (20): PDE6A PDE7B PDE3B PDE1B PDE4C PDE6C PDE4B PDE8B PDE9A PDE4A PDE8A PDE6B PDE10A PDE11A PDE4D PDE1C PDE3A PDE1A PDE5A PDE7A
